Paper: PMC12705592
Gene lists read by software from the paper's tables and supplementary files (Rummagene). Names were converted to human gene symbols, whatever the organism studied; row order is not kept.

Column: fimmu-16-1689103.nxml-Table_1-Genes
Genes (8): DERL3, DTL, DTX3L, GAPDH, GPX2, KCNMB1, MBTPS2, NDRG1

Column: fimmu-16-1689103.nxml-Table_2-Gene
Genes (27): ALDH3A1, BCL6, BTG2, CASP3, CYBB, DERL3, DTL, DTX3L, EGLN3, EIF2AK2, EIF2AK3, FANCL, GPX2, HELB, HSPA13, KCNMB1, LYN, MBTPS2, NDRG1, NFATC2, PARP4, POLK, SFRP1, SUV39H1, TAOK3, TNFRSF21, VCPIP1

Column: Table1.xlsx-ISR_RGs-Unnamed_1
Genes (529): AAAS, AATF, ABCC3, ABCC4, ABL1, ACAA2, ACER2, ADAM8, ADO, AGER, AK4, ALDH3A1, ALKBH7, ALKBH8, AMFR, ANGPT4, APBB1, APC, APLF, AQP1, AQP3, ASH2L, ATF2, ATF3, ATF4, ATF6, ATF6B, ATM, ATMIN, ATP7A, ATR, BABAM2, BAD, BAG1, BAG2, BAG3, BAG4, BAG5, BARD1, BATF, BAZ1B, BCL2, BCL3, BCL6, BLM, BLVRB, BMP7, BNIP3, BNIP3L, BOD1L1, BRAT1, BRCA1, BRD4, BRIP1, BRSK1, BTG2, CARD16, CASP2, CASP3, CASP9, CASR, CBL, CBR1, CBR3, CBS, CBX1, CBX3, CBX5, CCAR2, CCDC13, CCNA2, CCND1, CCNK, CDK3, CDK5RAP3, CDKN1A, CDKN1B, CDKN2AIP, CENPS, CES1, CES2, CES3, CES4A, CFAP410, CFLAR, CGAS, CHCHD6, CHD1L, CHD2, CHEK1, CHEK2, CIB1, CITED2, CLCA1, COL4A6, CPEB1, CPEB2, CRADD, CREB3, CREB3L1, CREB3L2, CREB3L4, CREBZF, CRYAB, CTC1, CTH, CTLA4, CUL4A, CUL4B, CYBB, DCPH1, DCUN1D5, DDB1, DDB2, DDIT3, DDR2, DDX11, DEDD2, DERL1, DERL2, DERL3, DNAJB1, DNAJB6, DNAJC10, DNAJC2, DNAJC7, DNMT3A, DTL, DTX3L, DYRK2, E2F1, EDN1, EGLN1, EGLN2, EGLN3, EGR1, EIF2AK2, EIF2AK3, EIF2S1, ENDOG, EPAS1, EPHA2, EPHA3, ERCC8, ERLEC1, ERMP1, ERN1, ERO1A, ETAA1, FAAP20, FABP1, FAM111A, FAM162A, FANCF, FANCG, FANCL, FBH1, FBXO31, FBXO45, FGF13, FKBP4, FLYWCH1, FMN2, FOS, FOXO1, FOXP1, G6PD, GADD45B, GATA6, GCLC, GCLM, GGT1, GNGT1, GNL1, GPX2, GPX3, GSK3B, GSR, GSTA1, GSTA4, GSTM2, GSTM3, GSTM4, GSTM5, GSTP1, H2AX, HBEGF, HELB, HERC2, HERPUD1, HERPUD2, HGF, HIF1A, HIF1AN, HILPDA, HIPK2, HMCES, HMOX1, HP1BP3, HPF1, HROB, HSF1, HSP90AA1, HSP90AB1, HSPA12A, HSPA12B, HSPA13, HSPA14, HSPA1A, HSPA1B, HSPA1L, HSPA2, HSPA4, HSPA4L, HSPA5, HSPA6, HSPA8, HSPA9, HSPB1, HSPB2, HSPH1, HUS1, HYOU1, IKBKG, IMMP2L, INIP, INTS3, IRAK1, IRF3, IRF7, JUND, KAT5, KCND2, KCNK2, KCNK3, KCNMB1, KEAP1, KIN, LMNA, LYN, MACROD1, MACROD2, MAFF, MAFG, MAPK1, MAPK15, MAPK3, MAPKAPK2, MASTL, MBTPS1, MBTPS2, MCM10, MCM7, MCM8, MCM9, MCTS1, MDM2, MDM4, ME1, MEN1, METTL3, MGARP, MGST2, MGST3, MICA, MIEF1, MLST8, MMS19, MNDA, MORC2, MPL, MRE11, MRNIP, MRPL18, MT3, MTOR, MTREX, MYC, NABP1, NABP2, NAE1, NCOA6, NDC1, NDNF, NDRG1, NEK4, NFAT5, NFATC2, NFE2L2, NIPBL, NKX3-1, NOP53, NOTCH1, NPAS2, NPEPPS, NQO1, NRDE2, NRG1, NUAK1, NUP107, NUP133, NUP153, NUP155, NUP160, NUP188, NUP205, NUP210, NUP214, NUP35, NUP37, NUP43, NUP50, NUP54, NUP62, NUP85, NUP88, NUP93, NUP98, NUPR2, OARD1, OGG1, OPRD1, OS9, OTUB1, P4HB, PAK1, PARP1, PARP16, PARP4, PAXX, PCLAF, PDGFB, PDK1, PDK3, PGD, PGK1, PHB2, PHF1, PIDD1, PIERCE1, PINK1, PLK3, PMAIP1, POLB, POLE3, POLK, POLQ, POM121, POM121C, PPARD, PPARG, PPP1R15A, PPP4R3A, PPP4R3B, PPP4R3C, PRAP1, PRDX1, PRDX6, PRKAA1, PRKCE, PRKDC, PSEN1, PSME4, PTGIS, PTGR1, PTGS2, PTPN1, QRICH1, RAD1, RAD17, RAD18, RAD50, RAD51, RAD51AP1, RAD9A, RAE1, RANBP2, RBBP5, RBBP6, RBM24, RBPJ, RBX1, RFWD3, RGCC, RHBDD2, RIF1, RLN1, RNF168, RNF169, RNF8, RORA, RPA1, RPA2, RPA3, RPS19BP1, RPS3, RPTOR, RXRA, SAMHD1, SCN2A, SDHD, SDIM1, SEC13, SEH1L, SERP1, SERP2, SERPINA1, SERPINH1, SETD1A, SETD7, SETX, SFRP1, SGK1, SHPRH, SIRT1, SIRT2, SIRT4, SIRT7, SLC29A1, SLC2A4, SLC8A1, SLC8A3, SLC9A1, SLF1, SLF2, SLFN11, SMARCAL1, SMC5, SMC6, SOD3, SPATA18, SPDYA, SPIDR, SPINDOC, SPRTN, SQSTM1, SRC, ST13, STC1, STC2, STK11, STOX1, STUB1, STXBP4, SUSD6, SUV39H1, SUV39H2, TAF1, TAF9, TANK, TAOK1, TAOK2, TAOK3, TBL2, TERT, TFDP3, TGFA, TGFB1, TGFB2, TGFBR2, TIGAR, TIMELESS, TLK1, TLK2, TMED2, TMTC4, TNFRSF21, TOP2A, TOPBP1, TOPORS, TP53, TP53BP1, TP73, TPR, TRAF6, TRAIP, TREM2, TRIP12, TTC5, TWIST1, TXN, TXNRD1, TXNRD3, UBA1, UBA7, UBE2B, UBE2E2, UBE2T, UBQLN1, UBQLN4, UBR5, UCN3, UFL1, USP10, USP16, USP28, USP47, VAPB, VASN, VAV3, VCP, VCPIP1, VEGFA, VHL, VRK1, WAC, WDR4, WDR48, WDR76, WFS1, WRN, XBP1, XIAP, XRCC3, XRCC5, YAP1, YOD1, YWHAE, YY1, ZBTB1, ZBTB38, ZBTB4, ZBTB40, ZC3H12A, ZDHHC16, ZFP36L1, ZMAT3, ZNF385A, ZRANB3
